Paper: PMC9100886
Source: Rummagene, which extracts columns of genes from supplementary tables. Genes are given as human symbols even where the study used another organism, and not in the table's order.

Column: Table_1.docx-0-Gene
Caption: of univariate cox regression analysis and differential analysis for 18 GSTTKs were shown in **Table S1**  Click here for additional data file
Genes (18): E2F1, RFPL4B, CDC7, SLC1A7, FGF12, H2AZ1, KIF11, AURKA, CAPN11, SLC4A10, TGIF2LX, MYO1B, CA9, RECQL4, MCM10, GRM4, NR4A3, CENPF
